Paper: PMC10824798
Gene lists read by software from the paper's tables and supplementary files (Rummagene). Names were converted to human gene symbols, whatever the organism studied; row order is not kept.

Column: 10661_2024_Article_12373.nxml-Table_6-Function
Genes (6): ATP5PF, F2, F3, F5, F7, F8
